Paper: PMC6136159
Gene lists read by software from the paper's tables and supplementary files (Rummagene). Names were converted to human gene symbols, whatever the organism studied; row order is not kept.

Column: 13148_2018_Article_552.nxml--Gene
Caption: of VDR and CYP2R1 and 1,25(OH)2D concentrations in model 3 (P < 0.05, Table **8**)  Interaction analysis of CpG island methylation levels and 1,25-dihydroxyvitamin D levels in TB riskORVDRCYP27B1CYP24A1CYP2R1CYP27A1
Genes (5): CYP24A1, CYP27A1, CYP27B1, CYP2R1, VDR
